Paper: PMC4554548
Gene lists read by software from the paper's tables and supplementary files (Rummagene). Names were converted to human gene symbols, whatever the organism studied; row order is not kept.

Column: hgtb.2015.051.nxml-Table-Gene_name
Caption: bands 1–13 were analyzed by mass spectrometry, and identified cellular proteins are presented in **Table 1**  Cellular Proteins Identified in Adeno-Associated Viral Product PreparationsHDGFRP2HTATSF1HSP90B1NCLHNRNPABSETHNRNPCL1NPM1ANP32AANP32BHNRNPA2B1SRSF1SNRPD2SNRPD3SSBP1ALDH16A1DERAFTH1FTL
Genes (19): ALDH16A1, ANP32A, ANP32B, DERA, FTH1, FTL, HDGFL2, HNRNPA2B1, HNRNPAB, HNRNPCL1, HSP90B1, HTATSF1, NPM1, NUCLEOLIN, SET, SNRPD2, SNRPD3, SRSF1, SSBP1
